Paper: PMC5448652
Gene lists read by software from the paper's tables and supplementary files (Rummagene). Names were converted to human gene symbols, whatever the organism studied; row order is not kept.

Column: CAS-108-886-s010.docx-0-Gene_symbol
Caption: six genes were identified as theoretical targets for miR‐135a‐3p (group 2) (Fig. S6, Table **S3**)  Table S3. Target prediction by TargetScan, miRDB, and miRanda  Click here for additional data file
Genes (6): C9orf152, IL1RAP, PAIP1, PPP2R2B, RERG, SYT4
